Paper: PMC11979991
Source: Rummagene, which extracts columns of genes from supplementary tables. Genes are given as human symbols even where the study used another organism, and not in the table's order.

Column: mmc1.xlsx-8_Pozniak_et_al_CellTypeCluster-gene
Genes (1451): TOP1, MRPL37, NUCB2, PRCP, PRKAR1A, RNASEH2B, EIF4G1, RND3, VIM, S100A10, RPL6, MSH2, ZYX, ADGRG6, FAM78B, PGM2L1, BIRC5, SLC25A6, PHGDH, CBR3, CD151, BGN, SH3PXD2A, PLOD2, EXOSC9, SLC22A17, FOXP1, DCTPP1, JPT1, OAS3, PRSS23, UQCRQ, LASP1, ACSL3, FMN1, TNFRSF12A, RPL7, STX16, PPIF, LMNA, DYNC1I2, ACTN1, MYBL2, IPO9, PRNP, FTH1, NDUFA6, CDC25A, TRIP12, TUBB, CCT5, FBN1, TEX261, PLAUR, ARF4, CENPU, SMC3, ADAM17, KIRREL1, SRPK1, UBXN4, RPL22, ATP1B3, S100A6, EHD1, PREPL, PLAT, EIF2AK2, LSM3, HMGA1, LRP12, RGS16, CCDC18, IGFBP3, GTSE1, ASF1B, SUGP2, EPRS1, ZGRF1, FSTL1, BRI3BP, RHEB, CASP8AP2, TCF12, RHOB, CACYBP, PPM1M, AGO2, SMURF2, MLANA, NFE2L3, PDGFRB, ZWINT, RFC5, CDCA4, SEMA3C, RCN2, ATP5F1D, SPTBN1, SERPINH1, REEP4, SH2B3, DHTKD1, DYNC2I2, ITPRIPL2, PLXNA3, SOX4, FAM111B, CDKN2D, LTBP3, UBE2S, ITM2C, SHTN1, UGGT1, RPL7A, CDT1, CCDC34, ENPP2, IFI44, PRC1, IDH2, RNASE1, RPLP2, ARHGAP5, DLGAP5, PAQR4, GLB1L, SLC25A3, RBBP8, NAV1, SEMA3A, CISD2, COPB1, NCAPD2, HIVEP3, AHCY, MMS22L, TFDP1, RPS25, DCSTAMP, FNDC3B, GAPDHS, KIF11, RAB31, SLC20A1, SAMD1, RFC3, ZNF519, RRM2, PAXX, SAE1, TTK, SKIL, SNX10, MYEF2, POLR1D, ZNF367, PLP2, SIPA1L2, UBE2Z, ENC1, PTPRZ1, PLEC, BOLA3, PKMYT1, HNRNPF, CALD1, COL6A1, FIGN, GLS, XBP1, SLC38A10, TRIP13, COL9A3, TPX2, NRP2, STK17A, WLS, PDGFA, ARPC1B, RPL35, TRIM9, PALLD, HERC6, MRPS6, EMC1, RCCD1, COL5A2, MAN1A2, RPL13A, AKR7A2, AURKB, IQGAP3, TXLNA, CDCA7L, RRM1, MRC2, CEP295, FLRT3, DIAPH1, TK1, MPZ, ANKRD9, LSM4, CTNNAL1, C21orf58, RPL3, MAF, USP4, SELENOH, ROBO1, FTL, NSD2, NUF2, ACOT7, MOXD1, FKBP14, TACC1, BIRC2, DHCR24, CSE1L, NUDT1, KCTD12, RAD1, CHST6, FOXRED2, NFAT5, SORCS1, TGFBR2, S100A4, DEK, FEN1, ARHGEF2, RPS4Y1, S100A11, MCUR1, PFDN5, TLNRD1, SEMA3D, DAXX, SRGN, TANC1, RPS10, KNTC1, ACTN4, CTSB, ATP5MC2, RAP1B, GLG1, HP1BP3, FBXO5, ADGRE5, TMEM248, FABP5, CFH, SH3KBP1, SRSF4, SKI, PPFIBP1, KIFC1, UCHL5, YAP1, RPS15A, UBA6, FANCL, RPL21, IGBP1, FOXM1, RPL34, CCDC14, NCOA7, NUP85, ALKBH7, PHLDA2, RBBP4, RUNX1, BACH1, ESYT2, EIF3H, PCDH9, PHACTR2, LMAN1, DEPDC1B, RFC2, SEC22B, DSN1, CKLF, ITPR3, PCNT, KPNA6, NCAPG, ANP32B, HLA-B, BUB1, CST3, SMC1A, PSD3, CDCA2, CHRAC1, GFPT1, ESCO2, YWHAG, GRB10, RRAS, ADAMTS1, HJURP, RAD54L, TAOK1, SDF4, RNF19A, CEP55, SLC25A5, FLNB, CENPE, AIDA, IFNAR1, CHCHD2, THY1, LSAMP, RPS7, ENG, DHFR, HNRNPA3, E2F2, DDX11, BCL2L12, SGO1, EDEM3, AP2S1, ALYREF, CCNB2, RPS3A, DNAJB9, MAPK6, ANXA2, TPGS2, ACTL6A, DNAJC9, FLNA, SRPX, TKT, RPL39, NUCKS1, CLTC, RPS29, EXO1, EMP2, ABL2, PLXNB2, DTYMK, TCOF1, RBMS1, ALDOA, NTM, KIF2A, ZBTB38, PMEPA1, GLO1, FARP2, SLC25A40, FIGNL1, CGGBP1, TANC2, HOMER1, ACLY, TOPBP1, NUP58, SRSF3, LEF1, ELK3, IGFBP7, KPNB1, SLC16A3, PDIA4, ITGAV, CENPX, BUB1B, OLFML3, CCPG1, RPS16, MIF, RHOC, HEY1, CBX1, SDC3, FIRRM, SDCBP, ARL6IP6, FERMT2, A2M, CDK1, COMMD4, TUSC3, RPL37A, CENPF, GINS2, ANP32E, GOLGA2, DST, MCM8, DBF4, TCF19, PDLIM3, PLK1, SPAG5, COPS3, MAP3K20, NEMP1, HMMR, HSPG2, RPL32, MND1, AKR1B1, DSCC1, FBXO43, TNRC6B, SHC1, P3H1, MEA1, WDR82, SRSF10, PRR11, SEC61A1, AKAP11, TYMS, CDC20, TMEM106C, CD109, CDC25C, CALU, HMGN1, TMEM47, FURIN, H3-3A, UFD1, SELENON, RPLP0, RPL12, TEX30, SPATA6, UBE2C, EIF3F, NUP62, NDRG1, KIF2C, PTTG1, YBX1, TOP2A, YEATS4, TPM4, RPL30, FGFR1, RPS24, TIMP3, PTN, PHF19, AURKA, TGFBI, PARP14, RCN3, CADM1, TMEM87B, TIMP1, PLEKHA4, MKI67, SLC4A7, ROBO3, MIS18A, XRCC2, MARCKS, TMEM178B, COX17, MX1, RPS3, TEAD1, RRBP1, ZFP91, HADH, GULP1, PLOD1, EXTL2, S100B, GALNT7, ATL3, RPL37, STT3A, EIF3G, HDLBP, GNAI2, ORC6, PARP1, PHTF2, RPL13, COL16A1, PLK4, HINT1, VRK2, SPC25, BLM, XAF1, CDC27, RPL35A, PTPN14, HINT2, DPYSL2, PCOLCE, ITGB3BP, MACF1, PLXNC1, TAGLN2, DNPH1, SYT11, OAS2, TPM2, CD9, CENPM, TOR1AIP2, VGLL4, CALM2, LTBP1, NBL1, MCM4, RPL10A, LMO4, ZFP36L2, RNF24, RPL19, BTF3, CNTLN, DTX3L, FANCA, CCT3, BTBD3, ELK4, UQCC2, ZMPSTE24, CLTA, PCLAF, PIMREG, FAM3C, EBP, METTL9, CASP2, RPL23, SLBP, SLC20A2, CHCHD10, ZMYM2, SIVA1, GPC1, SFT2D2, SRSF2, TUBA1B, ATP13A3, SSRP1, HMGB1, NCAPD3, CCNE1, EIF4G3, MICALL2, DEPDC1, HIGD2A, PARP4, SKA2, ITGA2, CENPW, RB1, HYOU1, EIF4G2, PURB, POLE, UBL5, MANF, SNRNP40, NUFIP2, MYO19, BTG3, PBX1, CARHSP1, GNG11, HPF1, TUBA1C, POLA1, RPL9, PKM, IFI27L1, ZC3HAV1, CKS2, RPL36AL, CDCP1, SEC31A, COL15A1, SHC4, FZD6, JMJD1C, CNN3, ENDOD1, VWA1, CCDC167, MNS1, KIF20B, CCNE2, THOP1, EEF1A1, ECE1, AHNAK, KIF15, KDELR2, SPDL1, AAK1, CREB3L2, TIA1, SNRPG, SMC4, MBTPS1, RPL11, VDAC3, FAF1, RPL23A, PTMA, LRRCC1, CSRP1, RPA1, SPRY1, RPS17, MAGED1, GINS4, SUPT16H, POLR3K, KCNN4, TUBB4A, SNRPF, ACTR2, HSPA5, GPR180, TPT1, RFC4, TXNIP, QSOX1, COX5A, ASPH, TMEM98, SLC29A1, C6orf62, GNB1, E2F7, UVSSA, SNRNP25, SMIM19, PPIA, SMG7, SLC43A3, COL12A1, ATP2B4, POP7, FNDC3A, FHOD1, KDELR3, ADARB1, NT5DC2, SCRN1, COL4A1, TIMELESS, RBBP7, HSP90B1, PTP4A2, VEGFA, MYO9B, LTBP4, HMGB2, THEM6, PAM, TRAM2, ABHD2, SCARB2, ARPP19, CKAP4, PFN1, PIR, CHAF1B, ITGB8, PMP22, HLA-A, CLSPN, NPM1, BMP8B, CDH2, CMTM3, HNRNPA2B1, RBMS3, RFWD3, LAMC1, STARD13, YWHAH, HNRNPA1, C1R, ESRP1, CDH19, RPL4, SCN9A, ITGA1, MYH10, ARGLU1, GNG2, RECQL, NASP, GSN, NRP1, H2AZ1, CEBPB, FADS2, PACSIN2, ZCCHC24, CCN2, ARHGEF12, ATP5F1C, STT3B, REEP3, MELK, CENPH, MAP4K4, FXYD1, NID1, NSG1, FDFT1, HIRIP3, DLGAP4, UBA52, H4C3, RPL38, DBNDD1, SERPINE2, SERINC5, VRK1, CNP, RCC2, JUND, NFATC2IP, CKS1B, RIF1, IFI6, CSPG4, PPP1CB, DTL, IL1RAP, NDUFAB1, MCAM, APP, TMSB10, CD58, KIF14, HNRNPD, GOLIM4, SNRNP70, NME2, CDC45, PRADC1, RFC1, LHFPL6, RNASEH2A, SURF4, ZBTB7A, POC1A, SREBF2, BARD1, VMP1, ANKRD10, EFS, RPS15, PDIA3, E2F3, ITGA6, KANK2, APLP2, ACAP3, DYNLT3, SCRG1, HIF1A, VCL, MCM10, MYBL1, UHRF1, ATP5MC3, GGCT, USP34, COL6A3, ANXA1, RPS8, H3-3B, ACAT2, NEIL3, CEP78, ID3, PRICKLE2, POSTN, JPT2, PSMC3IP, ANAPC11, EEF2, SLC39A7, SKA1, FRMD6, PXMP2, CDC50A, HAT1, TONSL, RPS6, ENO1, MYLK, RNF213, SH3BGRL3, RCAN1, TRPS1, MAP3K2, CENPS, GEN1, POLQ, LRP1, COQ2, STAT1, TIMP2, LUM, MICA, HMGB3, ARFGAP3, PHB2, CENPL, ITIH6, NUDT21, HNRNPAB, RPL5, RPL24, USP1, NCAPH2, CDC6, ACYP1, CIP2A, H1-2, DCN, NDUFB2, MMP2, CHEK1, SH3BP5, H2AX, CCDC80, AQP1, PDLIM5, EIF4EBP1, COPRS, RPL28, CTHRC1, EIF3J, ASRGL1, ASAP2, NES, HSPA13, MCM7, SNRPA, PTGFRN, COX7C, RANBP1, ZFHX3, CEP97, UBC, PSMD1, CEP15, SPPL2A, DNAJC3, P4HA1, SEL1L, TTF2, COX5B, GPSM2, NR2F2, CLEC11A, RPL27A, MSL1, FCRLA, SUN2, MTHFD2, PLPP1, ITPRID2, POLD1, NDC80, GANAB, BCAP29, PGM3, CEP152, NRM, TSC22D1, ISG15, AKAP6, ZRANB2, RPLP1, KIF22, RAB38, PGAM1, TMEM132A, PAICS, SDF2L1, PTP4A1, LAMP1, RBM5, DDX39A, ATP2B1, CREB5, CAPZA1, TAPBP, IQGAP1, SHROOM4, MCM5, NDC1, JAG1, EMILIN1, H2AC12, SNX22, PITPNB, SMC2, MXRA8, GGH, RPL27, MEF2C, TCF4, GABARAP, SGCB, PAFAH1B2, RPN1, LSM2, ARHGEF26, MAD2L1, RAD51C, KIF4A, UHMK1, MDC1, ITGB3, CTSC, RPL26, ATP5F1B, PRKDC, TMPO, COL6A2, RAD21, KCNMA1, ARHGAP11A, RPS4X, SPC24, BRCA1, SLF1, ICMT, RCN1, GNG7, CHD9, TMEM97, RPL36A, HS2ST1, TP53I13, NEK2, MATN2, DIAPH3, KIF23, KATNAL1, FRMD8, PRIM1, ACTG1, RPS28, CMTM6, LIMS1, MCM6, ZC3H13, SGO2, LPP, POLD3, ADAM15, ELAVL1, CBFB, S100A16, PIEZO1, ECT2, CDCA5, ANK2, POLA2, RPS26, WSB1, TPM1, TYMP, COL4A2, NUSAP1, STIL, PSMG3, P4HB, MYL9, TUBG1, SPRED1, COL8A1, RPS19, ITGA3, TRAM1, TSEN34, PGP, TPRKB, ST6GAL1, KMT2A, ECM1, DCBLD2, GOLM2, CDK6, DUT, CTXND1, GJC1, ITIH5, COL5A1, UBXN2A, ZNF827, CCNA2, RPL41, H1-4, TMEM45A, ZNF148, CPAP, QKI, EXTL1, FANCG, RPS18, UBA1, RASSF8, ANTXR2, CEMIP2, FAU, MYDGF, PPM1G, H1-10, EHBP1, NPTN, PA2G4, CAP1, MZT1, AMOTL1, FXYD5, MCM3, CDKN3, SEMA3B, POLE3, CCNF, ATAD5, CENPK, AGRN, ATP5MC1, MAGEC2, MASTL, WDR76, FAM133B, TMX4, LRR1, FANCB, FANCI, WEE1, NDRG2, SPCS3, OIP5, MEF2A, NAA50, SCIN, ERH, SLC5A3, CKAP2L, CCNL2, AEBP1, TMSB4X, PTDSS1, LAMB1, PCNA, DDR1, SNRPD3, CLDND1, CHAF1A, CBX5, MSH6, ANLN, VCAN, CEBPD, TOMM7, DNAJB11, SYNE2, PEBP1, EHD2, IFI44L, SNRPB, RPL18, GAA, FH, ANKRD11, RPS2, EIF3E, TGOLN2, CC2D1A, B2M, LSM5, CTSZ, PBK, MMP14, CDCA7, CD82, PTBP1, CIT, B4GALT6, NF1, XPO1, RECQL4, SRP9, CLIC4, BRIP1, LGALS1, PHLDB1, CMC2, NDUFB1, CYBRD1, LPCAT2, TMEM14A, TRMT112, HDGF, PSMC3, SGCE, NCAPG2, RPL18A, RPL14, FDPS, BUB3, SSR1, GALNT2, SLC25A37, CHTF18, PLPP5, IGSF3, NIBAN1, LIG1, MCM2, SKA3, HLA-C, MAGT1, SLC17A5, COL18A1, CDC42, TXN, DLC1, PPP1R18, DONSON, SERPING1, ITGAE, MAN2B2, PLCG2, RGS20, SAP30, CAVIN3, FKBP9, GMNN, GNAS, KPNA2, PJA2, RPL15, ATP6V0C, RPL10, DYNLL2, IGFBP4, RPL39L, PIGX, TENT5A, RPL22L1, EEF1B2, MT2A, SAC3D1, MYH9, NCOR2, RPS14, TNFRSF19, HAUS8, COL1A2, CMSS1, ITPR2, MAP4, MFSD6, RAD51AP1, CCNB1, LOXL3, NEDD9, CAPN2, CDCA8, DPY19L1, PDIA6, RAD23A, RBL1, LDHB, RPS20, RAD54B, PON2, SRGAP2, PSAP, SLFN5, GSTP1, SUZ12, CALM1, TACC3, RPS21, CCND1, BZW1, PSMD14, GNAI3, CELF1, GABBR1, FRMD4A, RPL17, NCAM1, SRSF11, SMPD1, CPD, NUP205, DNMT1, RSL1D1, MMP16, FREM2, DAG1, FKBP10, NFIB, SASS6, NCKAP1, ATAD2, FN3KRP, LENG8, MACROH2A1, EIF3K, ITGB1, CENPA, AXL, COPA, PPIH, DHX15, CKAP2, IFT25, ARL6IP1, RPS5, NMT1, MAD2L2, AGO3, SEC24D, GPR155, RPA3, NAB1, DDX5, RPL8, SRRT, GAS7, MICOS10, CLASP1, ZBTB20, RHNO1, RPSA, FBLN1, IMPDH2, GINS1, BIRC6, ADAM23, EXT2, IGFBP5, SH3GLB1, PSRC1, CD83, COL1A1, CEP350, RPL31, UBR7, HELLS, GMPS, ALDH1A3, RPA2, SPARC, ITM2B, THBS2, ABCA1, H2AZ2, CNOT9, PPIB, UBR4, RPS27, TUBA1A, KIF18B, IFNGR2, MMP15, CHPF, LAMA4, UNG, SACS, NCAPH, XYLT1, HMGN2, CENPN, CD276, S1PR2, NACA, MTHFD1, CANX, MCL1, TMEM237, UGDH, PSIP1, CSTF3, TNC, CENPQ, PGRMC1, RPL29, SAT1, DNAJC10, RPS13, RPN2, FN1, TES, TUBB6, RPS9, H2AC20, PARP9, PEA15, CLCN3, CHCHD6, HAUS1, SELENOM, NXPE3, XRCC5, EMC10, TEDC2, LMNB1, BRCA2, COL3A1, NUCB1, RPS27A, EXOSC8, E2F1, RACK1, PEG10, WIPF1, PLOD3, TTL, NUDT15, TOMM5, KNL1, UQCRB, IQSEC1, MAP1B, MDK, COMMD6, SHCBP1, PRKACB, DDX17, MIA, MRPS11, MPHOSPH9, PLSCR1, LAMP2, CEP135, PRKD3, LYPD1, SQLE, ASPM, PABPC1, CALR, ITGB5, USP37, ZDHHC20, AKAP13, PRRX1, IPO5, UTRN, CNIH3, WWTR1, NFIC, USP53, TFAP2C, MESD, FAM111A, BAZ1B, MXD3, FANCD2, POLD2, THOC3, C1S, RPS23, CENPB, ZWILCH, RTN4, WDHD1, IER3, EZH2, HDGFL3, RACGAP1, MIS18BP1, CLSTN1, PNRC1, IDS, RMI2, HTRA1, EMP1, CRTAC1, PTMS, LMNB2, YWHAZ, VDAC2, NT5E, LAPTM4A, UQCRH, MGP, MOB1A, CDCA3, ATP5MF, RPL36, RPS12, POGLUT3, ACER3, CUX1, UBE2T, HSPA1B, LIMA1, HLTF, LMF2, AFAP1L2, ROCK2, STMN1, IFITM2, TM9SF3, CAMK2D, ACVR1, CSNK1E, DBI, HPGD, LGALS3BP, APOD, CTPS1, RDX, CAVIN1, SUMO2, KIAA1755, CCP110, BPNT2, SNRPD1, UACA, CDKN2C, RAN, NGFR, SPATA13, P4HA2, TUBB4B, PRIM2, PAQR8, IGFBP2, ERLEC1

Column: mmc1.xlsx-9_DEGs_mitotic_CIB-MG-Unnamed_0
Genes (97): FAM111B, SHCBP1, BIRC5, ZWINT, CENPM, ESCO2, FOXM1, ASF1B, KIF15, NCAPG2, UBE2T, CDC6, ZNF367, HELLS, CDCA8, PRC1, HJURP, PBK, KNTC1, DTL, E2F7, XRCC2, DIAPH3, KIF2C, ANLN, TPX2, FANCI, CDK1, CDCA2, BUB1B, WDR76, GTSE1, NUF2, GINS2, KIF14, UBE2C, IQGAP3, ATAD2, KIF4A, MELK, TOP2A, CHAF1A, CLSPN, CENPK, DLGAP5, SKA1, BRCA2, KIF11, E2F2, DEPDC1, FBXO43, CDC25C, PKMYT1, MKI67, SPAG5, NEIL3, RRM2, CEP55, SKA3, ASPM, CKAP2L, SPC24, E2F1, PLK4, AURKB, TACC3, LMNB1, NDC80, FANCD2, RAD51AP1, BRIP1, EXO1, TRIP13, CCNA2, RAD54L, MCM10, KIF18B, CDCA5, NUSAP1, OIP5, MYBL2, SPC25, TK1, CDCA3, NCAPG, CDC45, MYBL1, CCNE2, POLQ, NCAPH, CENPU, BLM, MND1, BARD1, TCF19, KIFC1, UHRF1

Column: mmc1.xlsx-10_DEGs_mesenchymal_CIB-MG-Unnamed_0
Genes (97): MYL9, COL5A1, PTN, COL6A2, COL6A3, TPM4, MMP2, PBX1, PTMS, PCOLCE, PGRMC1, BGN, COL5A2, CFH, PMEPA1, ANTXR2, FGFR1, VCAN, IFITM2, C1R, MXRA8, NRP1, CNN3, RAP1B, COL15A1, COL6A1, MGP, MRC2, PALLD, IGFBP4, CTHRC1, TMSB10, POSTN, FBLN1, TMEM47, LAPTM4A, FERMT2, S100A4, CCDC80, AHNAK, PTMA, CD9, FN1, TPM2, COL4A2, TUBA1A, ITM2B, COL1A1, UTRN, TMSB4X, THY1, COL4A1, HMGB1, NDRG2, TIMP3, C1S, HTRA1, TCF4, ITGA1, AQP1, LAMC1, ARGLU1, ANXA2, GNG11, TPM1, S100A6, LGALS1, FSTL1, VCL, ID3, DCN, DEK, TIMP1, ITGB1, NR2F2, GSN, CALD1, COL1A2, TNFRSF12A, IGFBP2, TGFBI, IGFBP7, LUM, LAMB1, PDGFRB, COL12A1, SPARC, FBN1, TGFBR2, COL3A1, H3-3A, H3-3B, PRRX1, EMP2, ANXA1, MARCKS, COL18A1

Column: mmc1.xlsx-11_DEGs_neural-crest-like_CIB-M-Unnamed_0
Genes (99): ALDH1A3, EMILIN1, NT5E, TIMP3, DPY19L1, PDGFA, JAG1, KCNMA1, APLP2, TANC2, PPFIBP1, CREB5, IL1RAP, P4HB, CHST6, AMOTL1, PDIA3, DCSTAMP, COL9A3, TNFRSF12A, SEMA3B, COL6A2, IGFBP5, COL12A1, ITGB3, IGFBP3, SEC24D, RTN4, KCNN4, SPARC, COL6A1, CADM1, PTN, SCARB2, THBS2, FN1, DAG1, PDIA4, SCN9A, HSP90B1, ITGB8, FNDC3B, TGFBI, ITGA3, ITIH5, MRC2, TNFRSF19, CDH2, PLAT, SLC20A1, NGFR, CALU, COL4A2, SEMA3A, COL1A2, PDIA6, LOXL3, TNC, SERPINE2, ACTN4, RUNX1, ECE1, PRNP, PLOD2, MAP1B, NTM, HYOU1, PCDH9, ADAMTS1, FLRT3, ITGB1, CD109, BMP8B, PLAUR, FAM3C, RAB31, LYPD1, COL5A2, FREM2, CREB3L2, SKI, ITGA1, OLFML3, PLEC, ITGA6, PMEPA1, TIMP1, COL8A1, ECM1, CDCP1, LTBP1, COL4A1, SH3PXD2A, COL15A1, COL18A1, SDC3, DCBLD2, MICALL2, AXL

Column: mmc1.xlsx-12_AP1-E2F_targets_CIB-MG-Gene; mmc1.xlsx-12_AP1-E2F_targets_CIB-MG-ensembl_id; mmc1.xlsx-13_AP1-E2F_targets_Cycl-Quies-Gene; mmc1.xlsx-13_AP1-E2F_targets_Cycl-Quies-ensembl_id
Genes (192): PLK1, YPEL5, MCM8, BRCA2, NUP155, PTPRU, ANP32E, UBE2C, NDRG1, ASF1B, SMC4, ZNF318, DDIAS, PLK4, CENPO, PDS5B, NCAPD2, POLA2, FANCI, CDC7, TNFRSF10B, ZWINT, HSPB8, MARK4, STMN1, NUCKS1, SARDH, ANXA1, RHNO1, TOB1, BLM, ADGRG1, ARHGEF39, ZDHHC24, LRP1, MIS18BP1, TRA2B, BRD8, CDCA3, CDK1, SPARC, HJURP, NDC1, XPO1, CKAP2, RGS3, TCF19, RFC4, SLC16A6, POU2F1, CD151, SGK1, DCK, FOXM1, RTKN2, KIF20A, TOPBP1, MCM4, SUV39H2, COL16A1, UNC13A, BORA, DTL, CCNB2, UBE2T, DEPDC1, SPC24, FHL3, CDC25C, HSD3B7, EZH2, KIF4A, SKA1, TMPO, FANCD2, PSIP1, HS6ST2, DNMT1, CCNA2, KNSTRN, MCM2, PRIM1, CNTRL, ORC1, ATOSB, PCSK6, FHL2, CDC45, CDCA5, TPX2, TTF2, KIF11, HNRNPA2B1, POLE2, ORC6, JADE1, POLA1, MSH2, LIF, TDP1, SMC1A, KDM7A, LBR, ATAD5, STIL, IL24, AURKB, EEF1A2, NDC80, EPB41L1, SLC7A8, VAT1, BUB3, PBK, DEPDC1B, ANGPTL4, TRIP13, MCM10, FBXL20, PARPBP, SFPQ, CDCA8, MCM7, ABCA2, KIF15, CDKN1A, SMC3, BIRC5, FBXO5, KIF18A, HNRNPR, CDC6, RFC3, HDAC9, BUB1B, CHAMP1, GSN, RRM1, SRSF2, SHCBP1, MKI67, CDCA2, CLSPN, SKP2, USP1, ITGAX, FEZ1, ARHGAP11A, BAZ1B, RFC5, SQSTM1, LIN9, HNRNPD, TICRR, E2F8, DTNA, ATAD2, NUF2, LMNB1, HMGN2, DLGAP5, APOE, GSTP1, FGFR4, VGF, CHEK1, TBC1D31, CENPF, CDKN3, LIN54, HMGB2, RRM2, SPC25, CCNB1, NCAPH, PLK3, DCLRE1A, SMC2, CENPE, VRK1, HMGB1, HMGB3, SASS6, LIMA1, TOP2A, CCDC18, CBX5, GINS1, PRR11, FAM111A, RACGAP1, SENP1

Column: mmc2.pdf-2-Unnamed_4
Genes (42): ORC1, THYN1, MAK16, MTMR4, CPED1, PBK, PDE3B, MFAP1, EED, GPR19, HMGB2, EFNA5, MEIS1, CDCA3, CENPF, HERC1, GMNN, ING3, PCDH7, ENPP1, ZWINT, SHMT1, E2F8, RHNO1, TRMT6, SLC2A1, UNG, IMPACT, CSTF3, CHEK2, RPF1, RFC3, LIN9, MGME1, CDC40, FANCB, ZFX, MEIS2, SPC25, CWC22, VCAN, NCOA5
